Paper: PMC12141982
Gene lists read by software from the paper's tables and supplementary files (Rummagene). Names were converted to human gene symbols, whatever the organism studied; row order is not kept.

Column: IJC-157-480.nxml-TABLE_3-Protein
Genes (7): CA9 CXCL13 FURIN IL6 MUC16 S100A4 WFDC2

Column: IJC-157-480-s001.pdf-0-Protein
Genes (16): ABL1 ADAM8 ADAMTS15 ANXA1 AREG CA9 CD160 CD207 CD27 CD48 CD70 CDKN1A CEACAM1 CEACAM5 CPE MUC16

Column: IJC-157-480-s001.pdf-1-Protein
Genes (15): CCN1 CRNN CTSV CXCL13 DLL1 EGF EPHA2 ERBB2 ERBB3 ERBB4 ESM1 FADD FASLG FCRLB FGFBP1

Column: IJC-157-480-s001.pdf-2-Protein
Genes (12): FURIN GPC1 GPNMB GZMB GZMH HGF ICOSLG IGF1R IL6 ITGAV LGALS1 WFDC2

Column: IJC-157-480-s001.pdf-3-Protein
Genes (14): ITGB5 KLK13 LY9 LYN LYPD3 METAP2 MIA MSLN NECTIN4 PODXL PPY RET RSPO3 S100A11

Column: IJC-157-480-s001.pdf-4-Protein
Genes (15): KITLG S100A4 SCAMP3 SDC1 SEZ6L SPARC TCL1A TFPI2 TLR3 TNFRSF19 TNFRSF4 TNFRSF6B TNFSF10 TNFSF13 TXLNA

Column: IJC-157-480-s001.pdf-5-Protein
Genes (7): CCN4 FLT4 KDR VEGFA VIM WIF1 XPNPEP2
